Source: Rummagene, which extracts columns of genes from supplementary tables. Genes are given as human symbols even where the study used another organism, and not in the table's order.

Genes (26): GMFG, OST4, PGLYRP1, TALDO1, LCN2, REPS2, WDFY4, LRPAP1, CMTM2, NQO2, DYSF, MCEMP1, ANXA3, CKAP4, CARD16, CKLF, IFNAR2, MTX1, BCL6, FLOT1, TXN, F5, CSTA, ADGRG3, TRIOBP, CASP4
Column: bbi-8-2014-017.nxml--GENE_SYM
Caption: point (Fig. 5A). Twenty-nine genes followed this pattern with an R greater than 0.5 (**Table 7**)  Twenty-nine genes upregulated from pretransplant levels and maintained at a high expression level as they approach the rejection time point identified from the PTM (Pavlidis Template Matching) analysisGMFGPGLYRP1TXNDYSFCKLFLRPAP1ANXA3BCL6CARD16CKAP4TRIOBPF5GPR97MTX1FLOT1REPS2OST4C19orf59CASP4IFNAR2CHMP2 aCSTAWDFY4TALDO1LCN2NQO2CMTM2

Paper: PMC3921155
